Source: Rummagene, which extracts columns of genes from supplementary tables. Genes are given as human symbols even where the study used another organism, and not in the table's order.

Genes (220): AAGAB ABAT ABCC1 ABI1 ACACA ACADSB ACE ADH1C C8G CA13 CA3 CALCR CASK CASP1 CASP3 CASP7 CASP8 CASP9 CAT CAV1 CBS CCK CCL16 CCL2 CCNA2 CCNB1 CCND1 CCND2 CCNE1 CCNE2 CCR2 CD28 CD320 CD36 CD40 CD40LG CD5L CD80 CD86 CDC25B CDC25C CDC42 CDKN1A CDO1 CDS2 CES1 CETP CFLAR CHAT CHDH CHEK1 ESR2 F13A1 F2 F3 F7 FABP1 FABP3 FASLG FASN FCER2 FGF18 FGF2 FGFR3 FGR FOSL2 FOXO1 FXYD2 G6PD GAA GABBR1 GABRA1 GABRE GABRG3 GAD2 GADD45A GALE GALK1 GALNS GALT GAMT GAP43 GAPDH GATM GBA2 GCAT GCG GCH1 GCLC GCLM GFAP GH1 GHR KDR KLF10 KRAS KYAT1 KYNU LAP3 LCAT LCLAT1 LCMT1 LDHA LDHB LDLR LEP LGSN LILRB1 LITAF LPCAT1 LPCAT4 LPIN2 LPL LTA4H LTF MAN1B1 MAN2A1 MAP2 MAPK1 MAPK10 MAPK14 MAPK3 MAPK8 MAPK8IP2 MAT2B MCL1 MDH2 MDM2 ME1 ME2 ME3 MET METAP2 MGMT MGST1 MMP1 PLA2G2E PLCE1 PLD1 PLD2 PLG PLK1 PLOD1 PLPP4 PMAIP1 PNMT PNP PON1 POR PPARA PPARD PPARG PPARGC1A PPARGC1B PPCDC PPIA PPIH PPOX PPP1CC PRDX2 PRKAB1 PRKAG2 PRKCA PRKCB PRKCD PRKCG PRKCZ PRKD1 PRL PRSS3 PSAT1 PSMA1 PSMA6 PSMB3 PSMB6 PSMD3 PSME3 PSORS1C2 PTGER3 PTGES TBXAS1 TEP1 TF TFF1 TGFA TGFB1 TGFB1I1 TGM1 TGM7 THBD TIMP1 TMPRSS13 TNF TNFRSF10A TNFRSF10B TNFSF10 TNFSF13B TOP1 TOP2A TP53 TPI1 TPO TRAF2 TRAPPC4 TREH TRIM26 TRPM2 TRPV1 TST TYR TYRP1 UCK2 UROC1 UROD VCAM1 VCP VWF XDH XRCC6 XYLT1
Column: ao5c01492_si_002.xlsx-Table_S2-Unnamed_1

Genes (214): AMT AMY2A ANXA1 ANXA3 APAF1 APC APOB APRT AR ARF1 ARF4 ARF6 ARG1 ARG2 ASL ASS1 ATF2 ATP2C1 ATP5F1A ATP5F1B AZIN1 B3GAT1 B4GALT4 BAK1 BAP1 BARD1 BAX BCAM BCAT1 BCHE BCL2 BCL2A1 BCL2L1 BCL2L11 BDNF BHMT BIRC3 BIRC5 BMP4 BRCA1 BRCA2 BSG BTK CYP2D6 CYP2E1 CYP3A4 CYP3A43 DAO DCAF5 DCXR DDIT3 DGAT2 DGKB DGKD DGKG DGKI DGKQ DHCR7 DHODH DHRS11 DIO1 DMPK DNPEP DUOX2 DUSP23 E2F1 E2F2 ECE1 EDN1 EDNRA EEF1E1 EGF EGFR EGLN1 EHHADH EIF2S1 EIF6 ELANE ELK1 ELN ENPEP ENPP7 EP300 ERBB2 ERBB3 ESR1 HK1 HK2 HMGCR HMOX1 HNF1A HNF4A HP HPN HPRT1 HS3ST3A1 HSD3B1 HSD3B2 HSF1 HSPB1 HTR3A ICAM1 IFNG IGF1R IGF2 IGFBP3 IKBKB IKBKG IL10 IL13 IL17B IL1A IL1B IL2 IL2RA IL4 IL5 IL6 INS INSR IRF1 IRS1 ITGA2B ITGB1 ITGB2 ITGB3 JAK1 KCNH2 KCNT2 NUF2 OAT OAZ3 ODC1 OLR1 OPLAH OPRD1 OPRM1 P3H1 P3H3 P4HA1 P4HA2 P4HB PAEP PAM PAPPA PC PCCA PCDH12 PCNA PCOLCE PCYT1A PDHB PDHX PDX1 PECAM1 PFAS PGD PGLS PGR PHOSPHO1 PIP4K2A PIP5K1A PIPOX PKIA PLA2G1B PLA2G2A PLA2G2F PLA2G4A PLAT PLAU PLB1 PLCB2 SERPINE1 SFN SFTPB SHMT1 SHMT2 SHPK SI SLC12A2 SLC16A6 SLC16A7 SLC17A5 SLC22A5 SLC25A10 SLC25A15 SLC2A2 SLC2A4 SLC36A1 SLC5A5 SLC6A1 SLC6A2 SLC6A3 SLC6A4 SLC6A9 SLC7A4 SLC7A7 SLPI SMAD3 SMAD7 SOAT1 SOAT2 SP1 SPAG11A SPARC SPIB SPP1 SPR SRC SREBF1 SREBF2 STAT1 STAT3 TBXA2R
Column: ao5c01492_si_002.xlsx-Table_S2-Unnamed_3

Genes (213): ACHE ACP3 ACSL1 ACSL4 ACTB ACY1 ADA ADCY2 ADH1A ADIPOQ ADIPOR1 ADIPOR2 ADRA1A ADRA1B ADRA1D ADRA2A ADRA2B ADRA2C ADRB1 ADRB2 ADSS1 AGPAT3 AGPAT4 AGPAT5 AGTR1 AGXT2 AHCY AHR AHSA1 AKR1C1 AKR1C3 AKT1 ALAD ALAS2 ALB ALDH1B1 ALDH2 ALDH4A1 ALDH9A1 ALDOA ALG5 ALPI AMD1 CHEK2 CHI3L1 CHRM1 CHRM2 CHRM3 CHRM4 CHRM5 CHRNA2 CHUK CITED1 CKB CKM CLDN4 CMPK1 CMTR2 COMT COX5A CPA1 CPB1 CPT1A CPT2 CRAT CREB1 CREBZF CRP CRTC2 CSF2 CTH CTLA4 CTNNB1 CTRB1 CTSB CTSD CXCL10 CXCL11 CXCL2 CXCL8 CYCS CYP1A1 CYP1A2 CYP1B1 CYP21A2 CYP2A6 GJA1 GLA GLB1 GLO1 GLRA2 GLRA3 GLUD1 GLUD2 GLUL GLYAT GLYATL1 GM2A GNMT GOT1 GOT2 GPAT4 GPHN GPI GPLD1 GPT GPT2 GRIA1 GRIA2 GSK3B GSR GSS GSTA1 GSTA2 GSTA3 GSTA5 GSTM1 GSTM2 GSTM4 GSTP1 GSTZ1 GUSB HAL HAS2 HDAC8 HDC HGF HIF1A MMP10 MMP12 MMP2 MMP3 MMP8 MMP9 MOGAT2 MPI MPO MS4A2 MT-ND6 MT2A MTHFD1 MTHFD2 MTOR MTR MTTP MYC MYL6B NAGS NCF1 NCOA1 NCOA2 NDUFS1 NF1 NFATC3 NFE2L2 NFKBIA NFS1 NKX3-1 NOS2 NOS3 NPEPPS NPL NPM1 NPPB NR1H3 NR1I2 NR1I3 NR3C1 NR3C2 NTRK1 NTRK2 PTGS1 PTGS2 PTPN1 PTPN6 PYCR2 PYGL PYGM PYGO1 PYY RAB9A RAC1 RAD51 RAF1 RASA1 RASSF1 RB1 RBKS RBM45 RBP2 RDH11 RDH13 RELA REN RGS4 RHO RHOA RHOB RNASE1 RPS6KB1 RRM1 RTCA RUNX1T1 RUNX2 RXRA RXRB RXRG SCN10A SCN5A SELE SELL SELP SERPINA1
Column: ao5c01492_si_002.xlsx-Table_S2-Unnamed_5

Genes (185): A1CF ABAT ADAMTS1 ADH1B AEBP1 AFM AGMAT AKR7A3 ALB ALDH4A1 ALDH6A1 ALDOB ALPL ANGPTL3 ANXA1 APOC1 APOH APOM AQP9 ASPA ASPN ATP13A3 BHMT BTG2 C11orf71 C3 C7 CA2 CALB1 CCL11 CCL19 CCL2 CCL21 CD248 CDH10 CDH11 CDH6 CFH CKB CLDN1 CLEC4E COL14A1 COL15A1 COL1A2 COL3A1 COL6A3 COLEC12 CPA3 CR1 CRYAA CRYL1 CTSC CUBN CXCR1 CXCR2 CYP2B6 CYP4A11 DAO DCXR DDC DEFB1 DPEP1 DPP6 DPYS DUSP1 ECHS1 ECM1 EGF EGR1 EHD3 EMP1 ESM1 F2RL2 FABP1 FABP3 FBLN5 FBN1 FBP1 FCGR3B FMO1 FMO3 FN1 FOS FPR1 FPR3 G0S2 GBA3 GDF15 GIPC2 GLYAT GOLGA8A GSTA1 GSTA3 HAO2 HBB HES1 HGD HPD HPGD HSD17B14 HSPA1B IGF1 IGFBP6 INHBA ITGB6 JUN JUNB KCNJ15 KNG1 LOX LPL LRP2BP LRRC2 LTBP1 LUM LYVE1 MARCKS MFAP4 MMP2 MMP7 MOXD1 MS4A6A NAT8 NELL1 NFIL3 NID2 NPHS1 NR4A2 NT5E OLFML2B PAH PBLD PCDHGA10 PCK1 PDK4 PEPD PER3 PI3 PLG PLK2 POSTN PPBP PPP1R3C PRODH2 PROM1 PSAT1 PTGS2 PTN PVALB RGS2 RHCG RNASE6 S100A12 S100A8 S100A9 SERPINF1 SLC12A3 SLC13A3 SLC22A6 SLC22A8 SLC4A4 SLC5A12 SLC6A6 SLC7A7 SLC7A8 SLC7A9 SLIT3 SST SYT11 SYTL2 TGFB2 TGFBI THBS2 TM4SF5 TNC TNNI1 TPM1 TPPP3 UMOD VCAN VEGFC VNN2 VSIG4 XPNPEP2 ZFP36
Column: ao5c01492_si_002.xlsx-Table_S3-Table_S3_Differentially_expressed_genes_identified_in_transcriptomic_profiling

Genes (5): ALB CCL2 EGF FN1 PTGS2
Column: ao5c01492_si_002.xlsx-Table_S6-_Heatmap-Unnamed_0

Paper: PMC12163699
